Gene lists read by software from the paper's tables and supplementary files (Rummagene). Names were converted to human gene symbols, whatever the organism studied; row order is not kept.

Genes (38): AXIN2, BMP4, BMPR1A, CCN1, CHD7, DKK1, DLC1, DLL4, EPHB4, FGF2, FGF8, FGFBP1, FGFR2, GATA4, GATA5, GATA6, HECTD1, HES1, HIF1A, JAG1, KDM6A, KDR, LRP2, MAP3K3, MATR3, NOG, NOTCH1, NRP1, PLK2, PRDM1, PRICKLE1, PTCH1, ROCK2, SALL4, SFRP2, TBX1, TBX3, TP53
Column: dmm-18-052169-TableS2.xlsx-Cardiac_Terms-St_35_Het_vs_Null_-_Downregulated

Genes (48): AKAP17A, ALKBH1, ALKBH3, AMOTL2, AQR, AXIN2, BECN1, CACTIN, CDC25C, CDC7, CENPS, CPSF6, CSNK2A1, ESS2, FANCM, FRZB, HABP4, HDAC10, INO80E, KNTC1, LARP7, MRPL14, MRPL42, MRPS18B, NUP37, PABPC4, PDE12, PRP4K, PRPF3, PRPF31, PTCD2, PUS1, PUS7L, RBM25, RBM5, RECQL4, RPL10A, RPL22L1, RPL9, RPS21, SART1, SNRNP200, SRRM1, TIPIN, TRMT2A, UBE2T, WNT6, WRAP53
Column: dmm-18-052169-TableS5.xlsx-Null_vs_WT-St_25_Null_vs_WT_-_Downregulated

Genes (26): AQR, AXIN2, CACTIN, CACYBP, CDC25C, CDH2, CENPS, EPHA2, EPHB4, ESS2, FRZB, FST, GREB1, HDAC10, INO80E, KIRREL2, MRPL14, MRPL42, PPFIBP1, PRP4K, RPL22L1, RPS21, SART1, SNRNP200, UBE2T, WNT6
Column: dmm-18-052169-TableS5.xlsx-Null_vs_Het-St_25_Null_vs_Het_-_Downregulated

Genes (240): ABCA4, ADAMTS1, ADAMTS17, ADAMTS6, ADAMTS9, ADAMTSL1, ADAMTSL4, ADAMTSL5, AIPL1, AKAP17A, AKT1, ALKBH1, ALKBH3, ANAPC5, AQR, ARR3, BABAM2, BBS1, BECN1, BHLHE22, BRSK2, BUD31, CABP1, CACTIN, CADPS, CASC3, CCAR1, CCN1, CDC123, CDC25C, CDC26, CDKN2C, CELF3, CENPS, CHAF1A, CIRSR, CNGA1, CNGA3, CNGB3, COL18A1, COL1A1, COL8A1, CPLX2, CPLX4, CRNKL1, CSDC2, CWC22, DDX39B, DDX41, DDX5, DERL2, DLL1, DNAJC5, DOC2A, EDNRB, EFTUD2, ELF3, EML2, EPAS1, ERCC1, ESS2, FANCA, FANCD2, FANCG, FANCI, FOXM1, FSCN2, FSD1, GNAT1, GNAT2, GPR179, GRK7, GUCY2D, GUCY2F, HABP4, HDAC10, HELLS, HES1, HHEX, HIF1A, HLTF, HNRNPA1, HNRNPH3, HNRNPU, HSPA1B, HUS1, IL1B, IMPG2, ING1, ITGA4, IVNS1ABP, JAG1, KHDRBS3, LARP7, LIN7A, LRRCC1, LSM8, MAGOH, MAPRE2, MCM7, MCM8, MMP1, MMP3, MMP7, MYOG, NABP2, NCBP1, NEK9, NELFB, NFKB1, NFKB2, NOTCH1, NOVA1, NR2E3, NRG1, NRP1, NSF, NUP155, NUP37, NXNL2, NXT2, OLIG1, OLIG2, OPN1LW, OPN1SW, PAN2, PDE12, PDE6C, PDE6G, PDE6H, PELO, PHF5A, PIN1, PITPNA, PLRG1, POLD1, POLI, PPEF2, PPP1CA, PRKACA, PRNP, PRP4K, PRPF19, PRPF3, PRPF31, PRPF38A, PRPF38B, PRPF6, PRPF8, PTBP3, PUS1, PUS7L, PWWP3A, RAD51D, RALA, RASSF2, RASSF4, RBM17, RBM25, RBM39, RBM5, RBMX2, RDH11, RECQL4, RELA, RELB, RGR, RHO, RLBP1, ROM1, RORB, RPE65, RPGRIP1, RRH, RSRC1, SARNP, SART1, SEM1, SEMA3B, SEMA4C, SEMA6A, SEMA6C, SF3A1, SF3A2, SF3B3, SIX3, SLC24A1, SMARCB1, SMG1, SMU1, SNRNP200, SNRNP40, SNRPA1, SNRPB2, SNRPC, SNRPD1, SNRPD2, SNRPD3, SNRPE, SNU13, SNW1, SOX14, SPAST, SPINT1, SREK1, SRRT, SRSF1, SRSF2, SRSF5, SRSF7, SSRP1, STEAP3, STX1B, STX3, STXBP5L, TBX1, TBX3, TFIP11, THOC1, THOC6, TIPIN, TNF, TNFRSF11B, TRMT2A, TRPM1, TSEN2, TULP1, TXNL4B, UHRF1, UNC119, UNC5B, UPF1, VAMP2, VIT, WASHC1, WBP4, XAB2, XRCC3, ZBTB49, ZRANB3
Column: dmm-18-052169-TableS6.xlsx-Null_vs_WT-St_35_Null_vs_WT_-_Downregulated

Genes (172): ABCA4, AEN, AIPL1, AKAP8, ANKS1A, AQR, ARR3, BECN1, BMP4, BMPR1A, BRSK2, BUD31, CABP1, CACTIN, CADPS, CDC123, CDC25C, CDC26, CDK6, CDKN1A, CENPV, CFD, CHAF1A, CLTC, CNGA1, CNGA3, CNGB3, COL1A1, CPLX2, CRNKL1, CWC22, DARS1, DCTN1, DCTN3, DDIT4, DDX41, DLL1, DLL4, DNAJC5, DSCAML1, EDNRB, EFNB2, EFTUD2, EML2, EP300, EPB41L5, EPHA2, EPHA4, EPHB3, EPHB4, ESS2, FBXW7, FSCN2, FSD1, GNAT1, GNAT2, GPR179, GRK1, GRK7, GUCY2D, GUCY2F, HES1, HIF1A, HIPK1, HMGA2, HNRNPU, IGF2BP3, IMPG2, JAG1, LIN7A, LSM8, MAPRE2, MNS1, MRPL14, MYCN, MYOG, NCBP1, NKAP, NOG, NOTCH1, NOTCH2, NR2E3, NRP1, NSF, NUP37, OPN1LW, OPN1SW, PABPC4, PDE6C, PDE6G, PELO, PIN1, PITPNA, PPP1CA, PRNP, PRP4K, PRPF3, PRPF31, PRPF38A, PRPF6, PRPF8, PRPH2, PTCH1, PTCH2, RASSF2, RASSF4, RBM17, RBMX2, RBP2, RHO, ROM1, ROR2, RORB, RPE65, RPGRIP1, RPL10, RPL10A, RPL12, RPL22L1, RPL9, RPLP1, RPS12, RPS2, RPS21, RPSA, RRBP1, SART1, SEMA4C, SEMA6A, SF3A1, SF3A2, SF3B3, SFRP2, SIX3, SLC24A1, SNRNP200, SNRNP40, SNRPB2, SNRPC, SNRPD3, SNU13, SOX14, SPAST, SPEN, SRSF2, STEAP3, STX1B, STX3, STXBP5L, TBCD, TBX1, TBX3, TFIP11, TP53, TPX2, TTYH1, TUBA1A, TUBA1B, TUBB2B, TUBB3, TUBB4A, TUBB6, TUBGCP4, TUBGCP5, TULP1, TXNL4B, UHRF1, UNC119, VAMP2, VASH1, WNT5A, XAB2
Column: dmm-18-052169-TableS6.xlsx-Null_vs_Het-St_35_Null_vs_Het_-_Downregulated

Genes (151): AATF, ANAPC4, ARMC7, ARVCF, BABAM2, BAG6, BCLAF1, BIRC2, BMS1, BRCA1, BRD8, BRD9, BRMS1L, BUD31, CCNA2, CCNB2, CDC14A, CDC27, CDCA5, CENPE, CEP164, CHAF1A, CHEK2, CIB1, CIRSR, CKAP5, CPSF4, DDX23, DNTTIP2, DOT1L, DYNLT1, EFTUD2, ELAVL4, ENG, EPB41, ERCC1, ETS1, EYA1, EYA3, FIP1L1, FOXM1, FZR1, GTF2H1, GTF2H3, HABP4, HDAC1, HELLS, HERC2, HNRNPA1, HNRNPC, HNRNPH3, INO80, INO80C, INO80E, IWS1, KHDRBS1, KIN, KNL1, KRR1, LGALS3, LSM1, LTV1, MADD, MBTD1, MEAF6, METTL3, MORF4L1, MTA1, NABP2, NAT10, NCAPD2, NCBP1, NF2, NFRKB, NIPBL, NLRC4, NOP2, NOP53, NPM1, NSUN2, OTUB1, PABPN1, PAPOLA, PAPOLG, PHF10, PMF1, PNN, PPIG, PPIL2, PRKRIP1, PRPF40A, PWWP3A, RACGAP1, RBBP7, RBFOX2, RBM28, RBM39, RBM5, RCC1, REST, RFC2, RFC5, ROBO1, RPUSD3, RPUSD4, RRP7A, RSL1D1, RUVBL1, SCAF11, SENP5, SFPQ, SGF29, SIRT7, SKA2, SMARCA2, SNRPA1, SNRPD1, SNRPG, SREK1, SRPK1, SRRM1, SRSF1, STAT1, SULF1, SYNCRIP, TAF15, TBL3, TDG, TERF1, THRAP3, TPM1, TTF2, U2AF1, UBE2C, UBE2E3, UBE2I, UBE2W, USP10, USP9X, UTP15, UTP18, UTP6, VPS4A, VRK1, WASL, YEATS4, ZC3H13, ZC3HC1, ZCRB1, ZMAT5, ZNF207
Column: dmm-18-052169-TableS7.xlsx-Null_vs_WT-St_25_Null_vs_WT_-_Skipped_Exons

Genes (179): ABCF1, AIMP1, ANAPC4, ARIH1, ARIH2, ARMC7, ARVCF, BABAM2, BAG6, BCLAF1, BIRC2, BRCA1, BRD8, BUB1B, BUB3, BUD31, CCNA2, CCNB2, CDC27, CDCA5, CENPE, CEP164, CHAF1A, CHEK2, CIB1, CIRSR, CKAP5, DAP3, DARS1, DDA1, DDX23, DOT1L, DYNLT1, ECD, EEF1E1, EFTUD2, ELAVL4, ENY2, EPB41L2, ERCC1, ETS1, EVI5, EYA1, EYA3, FAU, FOXM1, FZR1, GPSM2, GTF2H1, GTF2H3, HABP4, HDAC1, HELLS, HERC2, HNRNPA1, HNRNPC, HNRNPH3, IGF2BP3, INO80, INO80C, INO80E, IWS1, KIN, KNL1, LARP4, LGALS3, LSM1, MADD, MBTD1, MCM5, MDM2, MEAF6, MGRN1, MORF4L1, MRPL12, MRPL16, MRPL18, MRPL20, MRPL22, MRPL27, MRPL38, MRPL40, MRPL52, MRPL58, MRPL9, MRPS12, MRPS22, MTA1, NABP2, NCAPD2, NCBP1, NDUFA7, NEDD4L, NFRKB, NIPBL, NLRC4, NOP53, NPM1, NSUN2, NUP153, NUP35, NUP43, NUP88, NUP93, OTUB1, PDS5A, PMF1, PNN, PPIG, PPIL2, PRKRIP1, PRPF40A, PSMA1, PSMA4, PSMA6, PTCD3, PWWP3A, QKI, RACGAP1, RBBP7, RBFOX2, RBM28, RBM39, RBM5, RCC1, RFC2, RPAIN, RPL27A, RPL30, RPL7A, RPSA, RPUSD4, RRBP1, RSL1D1, RUVBL1, SCAF11, SEC13, SENP5, SFPQ, SGF29, SIRT7, SKA2, SKP1, SNRPA1, SNRPD1, SNRPG, SREK1, SRPK1, SRRM1, SRSF1, STAT1, SYNCRIP, TAF15, TAF6, TDG, TERF1, THRAP3, TPP2, TRIM71, TRIP12, U2AF1, UBE2C, UBE2D1, UBE2E3, UBE2I, UBE2W, USP10, USP22, USP3, USP9X, VPS4A, VRK1, WASL, YEATS4, ZC3H13, ZC3HC1, ZCRB1, ZMAT5, ZNF207
Column: dmm-18-052169-TableS7.xlsx-Null_vs_Het-St_25_Null_vs_Het_-_Skipped_Exons

Genes (20): AP2S1, BUD31, CLTA, HNRNPA1, HNRNPC, HNRNPH1, HNRNPM, MRPL22, NCBP1, NPM1, NUP214, PHF5A, PICALM, PRPF40A, SNRPC, SNRPG, SRRM1, TRA2A, U2AF1, YTHDC1
Column: dmm-18-052169-TableS8.xlsx-Null_vs_WT-St_35_Null_vs_WT_-_Skipped_Exons

Genes (19): AP2S1, BUD31, CLTA, HNRNPA1, HNRNPC, HNRNPM, MRPL22, NCBP1, NPM1, NUP214, PHF5A, PICALM, PRPF40A, SERPINH1, SNRPC, SNRPG, TRA2A, U2AF1, YTHDC1
Column: dmm-18-052169-TableS8.xlsx-Null_vs_Het-St_35_Null_vs_Het_-_Skipped_Exons

Paper: PMC11980789
